Paper: PMC12835237
Gene lists read by software from the paper's tables and supplementary files (Rummagene). Names were converted to human gene symbols, whatever the organism studied; row order is not kept.

Column: 41598_2025_Article_23760.nxml-Table_3-Gene_ID; 41598_2025_23760_MOESM1_ESM.xlsx-q_0_05-Unnamed_0
Genes (44): MIMS2, SERF2, CORO1C, RIOK3, CAVIN2, GPX1, BCL2L1, YBX3, NCOA4, ADIPOR1, MAP2K3, MTURN, RNF11, KAT2B, LPIN2, FTO, ANK3, FBXO7, TENT5C, SNCA, TUBB1, MKRN1, SNX3, SH3BGRL3, PPDPF, B2M, BPGM, MXI1, CCL5, GNAS, MBNL3, TMSB4X, FCN1, DCAF12, UBB, GRAP2, MAP3K7CL, FECH, BNIP3L, MYL9, FOXO3, H2AC6, PTGS1, NRGN

Column: 41598_2025_Article_23760.nxml-Table_3-Gene_name; 41598_2025_23760_MOESM1_ESM.xlsx-q_0_05-Unnamed_1
Genes (48): SNCA, RNF11, MAP2K3, SNX3, CORO1C, MT-ATP6, MT-ND2, ANK3, GNAS, TMSB4X, FOXO3, MXI1, MT-ND3, PTGS1, LPIN2, NCOA4, CAVIN2, SH3BGRL3, TUBB1, SERF2, GRAP2, MBNL3, MT-ND1, GPX1, BNIP3L, KAT2B, BCL2L1, FCN1, B2M, MKRN1, PPDPF, MTURN, TENT5C, YBX3, H2AC6, FTO, DCAF12, FECH, BPGM, NRGN, MAP3K7CL, CCL5, RIOK3, FBXO7, ADIPOR1, MYL9, MIMS2, UBB
